Paper: PMC6625402
Gene lists read by software from the paper's tables and supplementary files (Rummagene). Names were converted to human gene symbols, whatever the organism studied; row order is not kept.

Column: mmr-20-02-1499.nxml--Gene
Caption: and final extension at 72°C for 10 min. The primer sequences are summarized in **Table I**  Primer sequencesBaxBcl-2SurvivinRANKLOPGOsterixNrf2HO-1NQO1GAPDH
Genes (6): BCL2, GAPDH, HMOX1, NQO1, TNFRSF11B, TNFSF11
